Source: Rummagene, which extracts columns of genes from supplementary tables. Genes are given as human symbols even where the study used another organism, and not in the table's order.

Genes (5): ELN, GAPDH, HAS1, HAS2, HAS3
Column: 40001_2025_Article_2388.nxml-Table_1-Gene_name

Paper: PMC11869680
